Source: Rummagene, which extracts columns of genes from supplementary tables. Genes are given as human symbols even where the study used another organism, and not in the table's order.

Genes (47): ADCYAP1 ADRA2A ANXA4 APH1B ATP1A1 ATP2A3 ATP2B4 BMP2 CDH6 CFTR CHAC1 CPA1 CPA2 ERO1B FFAR1 FOXA2 FOXA3 GATA4 GATA6 GCG GIPR GPR119 GPRC5B HHEX ISL1 ITPR3 JAG1 MNX1 NEURL1 NEUROD1 NEUROG3 NKX2-2 NKX6-1 NKX6-2 NR0B2 NR5A2 ONECUT1 PDX1 PERP PROX1 PTF1A PTPRN SCTR SLC4A4 SOX9 TGFBR2 XBP1
Column: 41419_2021_3390_MOESM6_ESM.docx-0-Gene_symbol
Caption: pathway, MODY, and insulin secretion and glucose homeostasis (Fig. 5B, C and Supplementary Table **S6**)  Supplementary Table 6: Top downregulated genes in the EPs derived from FOXA2+/- iPSCs in comparison to those derived from Ctr-iPSCs

Genes (69): APC2 APCDD1 AXIN2 BARHL1 BMP4 CER1 CPZ CRB2 CTHRC1 DACT1 DKK1 DLX2 DLX5 DRAXIN EGR2 EMX2 EPHA7 FEZF1 FEZF2 FZD1 FZD10 FZD3 FZD6 GLI3 HAND1 HAPLN1 HESX1 HOXB1 HOXB2 ID1 ID3 IGFBP4 IRX3 LGI1 MSX1 MSX2 NEUROG1 NOG OTX1 OTX2 PAX3 PAX6 PCDH18 PLP1 POU3F2 POU3F3 PTN PTPRZ1 RGMA RGMB S1PR1 SFRP1 SFRP2 SHISA2 SIX3 SLC7A11 SLITRK1 SLITRK5 SNAI2 SOSTDC1 SOX17 SOX2 TFAP2A TLE4 VAX1 WNT1 WNT5A WNT8B ZIC3
Column: 41419_2021_3390_MOESM5_ESM.docx-0-Gene_symbol
Caption: and WNT and BMP signaling (Fig. 4B, C and Supplementary Fig. S3C, Supplementary Table **S5**)  Supplementary Table 5: Top Upregulated genes in PP2 derived from FOXA2+/- iPSCs in comparison to those derived from Ctr-iPSCs

Genes (36): ABCC8 ADRA2A BMP4 CDX2 DKK1 DLX2 DLX5 EGR2 EMX2 FOXA1 FOXA2 GAPDH GATA4 GATA6 HES1 HHEX HNF4A INSR KCNJ11 MNX1 MSX1 MSX2 NEUROD1 NEUROG3 NKX2-2 NKX6-1 NOG NOTCH1 ONECUT1 OTX1 OTX2 PDX1 PROX1 PTF1A PTPRN SOX17
Column: 41419_2021_3390_MOESM3_ESM.docx-0-Gene_Name
Caption: and primer details are listed in protocol was used in Supplementary Tables S2 and **S3**  Supplementary Table 3: Primer list

Genes (49): ADRA2A ANXA4 CEBPA EXPH5 FGA FGB FGFR4 FGG FOXA2 FOXA3 GATA6 GCG GIPR GRIP2 HES1 HEY1 HEYL HHEX HNF1A HNF4A INSM1 INSR JAG1 LLGL2 MAML3 MLXIPL MNX1 NEUROD1 NEUROG3 NKX2-2 NKX6-1 NOTCH1 NR5A2 ONECUT1 PAX4 PDX1 PLSCR3 POMC PROX1 PTF1A PTPRN QDPR RAB26 RAB3B RAB3D RBP4 SOX9 STXBP5 TCF7L2
Column: 41419_2021_3390_MOESM4_ESM.docx-0-Gene_symbol
Caption: homeostasis, insulin secretion, MODY, T2D, and NOTCH signaling (Fig. 4B, C and Supplementary Table **S4**)  Supplementary Table 4: Top downregulated genes in PP2 derived from FOXA2+/- iPSCs in comparison to those derived from Ctr-iPSCs

Genes (54): AMER2 BARHL1 BARX1 CELSR2 CHRD CPZ CYP26C1 DACT3 DLX5 DLX6 DMRTA2 EMX1 EMX2 FEZF1 FEZF2 FGF8 FOXB1 FOXG1 FZD1 FZD2 FZD3 GLI3 GPC3 HMGXB4 HOXB1 HOXD3 IGFBP4 LHX2 NEUROG1 NKX2-1 NOG NR2E1 NRN1 OTX1 OTX2 PHOX2B POU3F1 PTPRZ1 RAX SFRP1 SFRP2 SHISA2 SIX3 SOSTDC1 SOX2 TLE4 TMEM88 VAX1 WNT1 WNT5A WNT5B WNT7B ZIC1 ZIC5
Column: 41419_2021_3390_MOESM7_ESM.docx-0-Gene_symbol
Caption: pathway, and BMP signaling pathway (Fig. 5B, C and Supplementary Fig. S3D, Supplementary Table **S7**)  Supplementary Table 7: Top upregulated genes in the EPs derived from FOXA2+/- iPSCs in comparison to those derived from Ctr-iPSCs

Paper: PMC7817686
